Paper: PMC8573175
Source: Rummagene, which extracts columns of genes from supplementary tables. Genes are given as human symbols even where the study used another organism, and not in the table's order.

Column: fonc-11-701736.nxml--Gene
Caption: and checkpoint kinase 1 (CHEK1) were related to H2AZF overexpression ( Figure 6C ; **Table 1**)  Relative expression of H2AFZ in mutants and wild types of TP53, TTN, CTNNB1, MUC16, ALB, PCLO, RYR2, MUC4, ABCA13, and APOBnTP53TTNCTNNB1MUC16ALBPCLORYR2MUC4ABCA13APOB
Genes (10): ABCA13 CTNNB1 RYR2 ALB MUC4 TTN APOB TP53 PCLO MUC16
